Paper: PMC12310455
Source: Rummagene, which extracts columns of genes from supplementary tables. Genes are given as human symbols even where the study used another organism, and not in the table's order.

Column: Supplementaryfile1.docx-0-Protein
Genes (9): DNAH5, RSPH1, DNAH11, DNALI1, DNAH9, DNAI1, RSPH9, DNAI2, DRC4
